Source: Rummagene, which extracts columns of genes from supplementary tables. Genes are given as human symbols even where the study used another organism, and not in the table's order.

Genes (24): CRP, BGLAP, AMBP, PMP2, ANGPTL3, GP5, AGER, CNTN1, ADAM15, MMP9, NRCAM, C2, MPO, FGG, NAAA, MCAM, SERPINE1, HPX, RETN, KLKB1, LDLR, SELP, CD5L, BCHE
Column: v1.xml-Table_2-Trait

Genes (5): CD5L, MPO, NAAA, MCAM, SERPINA10
Column: v1.xml-Table_3-Trait

Paper: PMC8411925
